Paper: PMC6049862
Source: Rummagene, which extracts columns of genes from supplementary tables. Genes are given as human symbols even where the study used another organism, and not in the table's order.

Column: oncotarget-09-29548-s005.xlsx-Sheet1-Unnamed_1
Caption: lncRNA-mRNA pairs wherein downregulated lncRNAs potentially targeting upregulated mRNAs (Figure 3B; Supplementary Figure 3; **Supplementary Table 5**)
Genes (1717): ABCB11 ABCC12 ABHD10 ABHD14A ABHD5 ABR ABRACL ABTB1 ACLY ACOT7 ACOT9 ACOXL ACP1 ACSL5 ACTA1 ACTA2 ACTG1 ACTG2 ACTL6A ACTN1 ADA2 ADAD1 ADAM11 ADAM15 ADAMTS12 ADAMTS14 ADAMTS9 ADAMTSL4 ADAMTSL5 ADGRD1 ADGRG2 ADGRG6 ADORA1 ADPRH ADRA2B ADSL ADSS1 AGA AGBL1 AGBL2 AGFG1 AGL AGO2 AGPAT2 AHCY AHCYL2 AIFM1 AIMP2 AIPL1 AK1 AKAP13 AKIP1 AKIRIN1 AKR1A1 ALDH3A2 ALG13 ALKAL2 ALKBH2 ALOX5AP ALPG ALPP ALS2 AMBRA1 AMIGO3 AMTN ANAPC13 ANGEL2 ANGPT2 ANKHD1 ANKRD22 ANKS1B ANTXR1 ANXA11 ANXA13 ANXA2 ANXA7 AP3D1 AP3M2 APC2 APCDD1 APH1B APIP APOA2 APOBR ARF3 ARF4 ARFIP1 ARHGAP15 ARHGAP18 ARHGAP6 ARHGEF3 ARID3A ARL5A ARL8B ARLN ARMC12 ARPC1B ARPC3 ARPC4 ARRB1 ART1 ASAP2 ASB1 ASB13 ASB2 ASIC3 ASNS ASPHD1 ATF1 ATF3 ATF7 ATG13 ATG4A ATP10D ATP1B2 ATP2A1 ATP4B ATP5MC2 ATP6V0E1 ATP6V1B1 ATP6V1G1 ATRAID ATXN7L3 AURKB AVPI1 AZI2 AZU1 B3GNT9 BACE1 BACE2 BAG6 BAIAP2L2 BATF BAX BCAM BCAP29 BCAR1 BCAT1 BCCIP BCL2A1 BCL2L14 BCL3 BCLAF1 BEST1 BGN BID BIN1 BLOC1S3 BLVRA BMP2K BPGM BPNT2 BPY2B BRD4 BRMS1 BTF3L4 BTN3A3 BZW1 C10orf71 C1QTNF1 C1orf21 C1orf226 C20orf141 C2CD4D C9orf78 CABS1 CACNA1A CACNA1C CACNA1G CACNA1I CACNB1 CACNB2 CACNB4 CACNG1 CALCR CALN1 CALU CAMK2B CAMK2G CAMTA2 CAPN10 CAPN13 CAPZB CARD8 CARHSP1 CARM1 CASP4 CASP5 CASS4 CAV2 CBFA2T3 CBR3 CBX2 CBY1 CC2D2A CCDC70 CCDC85B CCER1 CCK CCL1 CCL14 CCL27 CCNB1 CCNJ CCR5 CCR9 CCSER1 CCT6A CD14 CD164 CD180 CD19 CD1B CD1E CD320 CD44 CD48 CD5 CD63 CD72 CD99 CDC25B CDC25C CDC42BPG CDC45 CDC50B CDC5L CDCA3 CDH23 CDH6 CDHR5 CDK1 CDK12 CDK16 CDK5 CDK5R2 CDKL2 CDKN3 CDRT15L2 CEACAM21 CELF1 CELF3 CELF4 CELF5 CELSR3 CENPM CENPN CENPS-CORT CEP120 CEP135 CEP70 CEP76 CEP89 CERS5 CERS6 CFAP96 CFC1 CGA CGREF1 CHCHD10 CHCHD3 CHEK2 CHIC2 CHMP3 CHRM1 CHRNA7 CHTF8 CIAO2A CIART CIDEB CIMAP1B CIMAP2 CISD2 CKAP2 CKMT1B CKS1B CLASP1 CLDN18 CLDN24 CLDN6 CLEC14A CLEC1B CLHC1 CLIC1 CLP1 CLTA CNIH1 CNN3 CNOT12 CNOT7 COG6 COL11A2 COL3A1 COL8A1 COLQ COP1 COPS8 COQ4 COQ8B CORO7 CORT COX19 CP CPA4 CPB2 CPN1 CPSF2 CPXM1 CRACDL CREB1 CREB3L3 CRELD2 CRIP2 CRIP3 CRLF3 CROT CRYGB CRYZ CSMD3 CSNK1D CSPG4 CTF1 CTNNB1 CTSO CTU2 CTXN3 CUL4B CXorf49 CYB561D1 CYBRD1 CYCS CYP19A1 CYP1B1 CYP2R1 CYREN CYSRT1 DAXX DAZ2 DBI DBNDD2 DCAF16 DCAF7 DCK DCPS DCX DDIT3 DDX11 DDX19B DDX31 DDX39A DDX39B DDX3X DDX5 DEFB128 DEK DENND2B DEPDC1B DERA DERL1 DFFA DGKQ DHRS3 DHRSX DIMT1 DIP2A DIRAS1 DIRAS3 DLGAP5 DMBT1 DMD DMRT2 DMRTC1B DNAAF2 DNAH12 DNAI2 DNAI4 DNAJB11 DNAJB5 DNAJC17 DNAJC18 DNAJC25 DOC2B DOK2 DPH6 DPH7 DPM1 DPY30 DRC8 DRD4 DRP2 DSCAML1 DSCC1 DSG4 DTYMK DUOX1 DUS4L DUSP12 DVL2 DYNLL2 DYNLT1 DYRK1B DYSF EBF3 ECHDC1 ECM1 EDA EEF1E1 EEF1G EFCAB12 EFEMP2 EFHC1 EFNA4 EFNB3 EGF EGFLAM EGLN1 EGR1 EIF2B3 EIF4A3 EIF4E EIF4EBP1 EIF4G1 EIF5A ELP5 EME2 EML5 EMP3 EMX1 EN1 ENPP7 ENSA ENTREP2 EP400 EPCAM EPS8L3 ERBB3 ERC1 ERCC8 ERLEC1 ERLIN2 ERLN ERO1A ERP44 ESAM ESX1 ETFBKMT ETNK1 ETV1 ETV4 ETV6 EVI5L EXOSC3 EXOSC7 EXOSC8 EZH2 FAIM2 FAM156A FAM168A FAM193B FAM219A FAM32A FAM53C FAM76A FANCD2 FANCI FAP FAS FASLG FASN FASTKD2 FBF1 FBL FBLN1 FBXL18 FBXO10 FBXO30 FBXO4 FBXW12 FCER1G FCGR2A FCGR2B FDX1 FERMT2 FEZF1 FFAR4 FGF13 FGFR1OP2 FIG4 FIP1L1 FIZ1 FKBP11 FKTN FMN2 FMNL3 FN1 FOS FOXA1 FOXA3 FOXJ1 FOXL1 FOXP3 FOXP4 FRS3 FRZB FUNDC1 FURIN FUT4 FUT6 FUZ GABBR1 GABPB1 GABRA5 GABRB3 GABRG1 GABRG2 GADD45A GAGE2E GALE GALK2 GALP GAPDH GARIN1B GART GATA3 GATD1 GCNT2 GDF11 GDF5 GEMIN7 GFAP GFPT2 GFRA4 GGA1 GH1 GHRL GIPR GK GKN1 GLE1 GLI3 GLYAT GMFB GMFG GMNN GMPR2 GNAI3 GNAO1 GNB2 GNG12 GNRHR GOLGA6B GOLPH3L GON7 GPATCH2L GPC4 GPIHBP1 GPM6B GPN1 GPR137 GPR15 GPR150 GPR65 GPR88 GPRC5D GPSM3 GPT2 GPX7 GRAMD1A GRIK2 GRK2 GRN GSDMA GSTK1 GTF2A1 GTF2E2 GTF2H3 GTF3A GTPBP10 GUSB GYG1 H1-7 H2AC21 H2AC4 H2AZ1 H2AZ2 H2BC14 H3C12 HAS1 HAUS1 HAUS4 HAUS8 HCFC1 HDAC11 HDAC2 HDC HEMGN HEMK2 HEPH HERPUD1 HEXA HFE HHEX HHLA2 HIKESHI HILPDA HIPK2 HJV HLA-A HLA-C HLA-DMA HLA-DPB1 HLA-DQB1 HLA-E HLA-G HM13 HMG20A HMGB2 HMGCLL1 HNF1B HNF4A HNMT HNRNPAB HNRNPF HNRNPH3 HNRNPU HOXA10 HOXA11 HOXB1 HOXB9 HPS6 HRH2 HSFY2 HTR4 HTR7 IBSP ID1 ID4 IDH3G IFI16 IFIT5 IFNAR2 IFT22 IFT52 IFT56 IGFBP1 IGFBP2 IGFL4 IGSF8 IKBIP IKBKE IL10RB IL12B IL13RA1 IL18BP IL1RAP IL25 IL2RB IL3 IL37 ILF3 IMMP2L INCENP ING1 ING3 INHBE INPP4A INPP5K INSRR INTS6 INTS8 IRAG1 IRF7 ISL1 ISX ITFG1 ITGA7 ITGAV ITIH1 ITIH3 ITPA ITPRIPL2 IYD IZUMO2 JAM2 JCAD KANK1 KARS1 KAZN KCNAB1 KCNB1 KCNC3 KCNG4 KCNH2 KCNJ11 KCNN1 KCNQ2 KCNQ4 KCNS2 KCNT1 KCP KCTD17 KDELR1 KDELR2 KDM2B KHDC4 KHDRBS1 KIAA0513 KIF18A KIF20A KIF21A KIF23 KIF25 KIF2A KIF2C KIF4B KIT KITLG KLF3 KLF4 KLHL29 KLHL34 KLHL7 KLK11 KLK6 KLLN KLRC1 KNCN KNG1 KRAS KRT13 KRT17 KRT2 KRT5 KRT72 KRT73 KRTAP1-3 KRTAP19-8 KRTAP2-3 KRTAP3-1 KRTAP4-4 KRTAP5-11 KRTAP5-4 KYNU LACTB2 LAG3 LAIR1 LAMC2 LAPTM4B LARP4 LCE1D LCE3A LCP2 LDB3 LDHA LDLR LENG8 LEPROTL1 LHB LHPP LILRA1 LILRB3 LILRB5 LIMCH1 LIME1 LIMS1 LIN52 LINGO2 LIPG LKAAEAR1 LLGL2 LMNA LMNB2 LMNTD2 LNP1 LNPEP LOC389831 LONRF3 LPAR5 LPAR6 LPL LRATD1 LRP10 LRP2 LRR1 LRRC30 LRRC59 LSAMP LSM14A LSR LTV1 LUM LYAR LYPD5 LYSET LZTFL1 M6PR MACROH2A2 MAD2L2 MAGEA3 MAGEL2 MAGT1 MAL MAML1 MAML2 MAP2 MAP3K2 MAP3K20 MAP3K7 MAPK1 MAPK13 MAPK14 MAPK15 MARK4 MAST4 MASTL MATCAP1 MATCAP2 MATK MBNL1 MBTPS2 MCCC1 MCCC2 MCF2 MCFD2 MCIDAS MCL1 MCM10 MCM5 MCM6 MDM2 MEAF6 MED15 MED8 MEF2A MEF2C MEI1 MESD METTL13 METTL15 METTL17 METTL25 METTL2A MFAP3L MFF MGAT4A MGME1 MGRN1 MICA MICAL2 MITF MKRN3 MLF1 MLX MMADHC MMP16 MNS1 MOB1A MOGAT3 MORC4 MOV10 MOV10L1 MPEG1 MPIG6B MPP4 MPZ MRC1 MRGBP MRPL11 MRPL13 MRPL3 MRPL39 MRPL42 MRPL43 MRPL49 MRPS10 MRPS35 MRRF MS4A15 MS4A4A MS4A6A MS4A7 MSL2 MSR1 MSRB1 MSX2 MTCH2 MTCL3 MTF2 MTFR1 MTHFS MTMR4 MUC20 MYADM MYBPC1 MYCBP2 MYDGF MYEF2 MYL12A MYL3 MYLK2 MYNN MYO1A MYO1B MYO1D MYO7A MYORG MYRF MYRIP MZT1 NAA50 NANOGNB NASP NAV2 NBEAL2 NCAPD2 NCBP1 NCBP2 NCF4 NCKIPSD NCR1 NDRG3 NECAB1 NECAP2 NEDD1 NEFH NEU1 NEURL1 NEXN NF2 NFASC NFATC1 NFXL1 NFYC NGLY1 NHP2 NIPA2 NKIRAS2 NKX6-2 NLRC3 NLRC4 NME2 NME7 NMT1 NOL7 NOL9 NONO NOP14 NOP58 NOS3 NOVA1 NOX4 NOXO1 NPAP1 NPAS1 NPBWR1 NPFFR1 NPL NPTX1 NPW NR1I3 NR2E3 NR4A3 NRAS NRP1 NRXN2 NSD3 NT5C3A NT5DC2 NTMT1 NUDCD2 NUDT17 NUDT21 NUFIP1 NUP37 NUP88 NUSAP1 NUTM2G NXT1 OGFOD3 OIP5 OMP OPALIN OPN1MW2 OPRM1 OPRPN OR10A5 OR10G2 OR13H1 OR14C36 OR2B11 OR2L3 OR2S2 OR2T6 OR4A16 OR51B6 OR51E1 OR5C1 OR5K3 OR6K2 OR6P1 OR7C2 OR7E24 OR8B12 OR9G1 OR9Q1 OSBPL3 OSBPL9 OSGEPL1 OSGIN1 OSGIN2 OTULIN OTX2 OVCA2 OXNAD1 OXSM P2RY12 P3H2 P4HA1 PABPC4 PACRGL PACS1 PACS2 PACSIN2 PAEP PAFAH1B3 PAH PAICS PAIP2 PAK1 PAK1IP1 PALM PAM PAN2 PANK2 PANX2 PAQR4 PARD3 PARP9 PARVA PARVG PATZ1 PAX2 PAX8 PAXBP1 PBDC1 PCBD2 PCBP2 PCDH11X PCGF1 PCNP PCOLCE2 PCYT1A PCYT1B PCYT2 PDE10A PDE1B PDE4D PDE4DIP PDE6C PDE9A PEDS1-UBE2V1 PEMT PEX11G PEX13 PFDN4 PFN1 PGAP1 PGD PGRMC1 PHACTR3 PHAX PHETA2 PHF21B PHF8 PHYHD1 PIEZO1 PIGF PIK3CD PILRA PIMREG PINLYP PIP4P1 PITPNM2 PKMYT1 PKNOX1 PLA1A PLA2G10 PLA2G4F PLAA PLAAT5 PLAU PLAUR PLCD1 PLCD3 PLCG1 PLCXD2 PLEC PLEK2 PLEKHB2 PLEKHG4 PLEKHG6 PLEKHG7 PLET1 PLOD3 PLPP1 PLRG1 PLSCR2 PLSCR3 PLTP PLXNA1 PMCH PML PNMA8A PNN PNO1 PNP PNRC1 POC1A PODXL POFUT4 POGLUT2 POLG2 POLM POLR1D POLR1E POLR2H POLR2J2 POLR3C POM121L2 POMGNT1 PORCN POSTN POU2AF1 POU2F2 POU5F1 PPHLN1 PPIC PPIL3 PPIP5K1 PPM1G PPP1R14D PPP1R18 PPP2R5D PPP4C PRAMEF12 PRAMEF7 PRC1 PRDM14 PRDM2 PRELID2 PRIMPOL PRKAR1B PRKCG PRKN PRKRA PRLH PROK1 PROKR2 PROP1 PRR29 PRRT1 PRSS2 PRTFDC1 PRUNE2 PRX PSD PSMA3 PSMA4 PSMA5 PSMA7 PSMB2 PSMG1 PSMG4 PSPN PTBP3 PTCH1 PTCH2 PTGR1 PTK7 PTMS PTPN2 PTPRC PTPRU PTX3 PWP1 PYCARD PYHIN1 PYROXD2 QDPR RAB10 RAB13 RAB33B RAB42 RAB5IF RAB8B RACK1 RAD1 RAD17 RAD23B RAD51AP1 RAD51AP2 RALA RALBP1 RANBP3 RAP2A RAPGEF3 RAPH1 RASSF1 RB1 RBBP6 RBM12 RBM12B RBM15 RBM19 RBM3 RBM38 RBM42 RBM7 RBMX RBPJL RC3H2 RCC1 RCN3 RCOR3 REC8 REG3A RER1 RFC4 RFC5 RFESD RFLNA RFX3 RFXANK RGL3 RGR RGS3 RGS7 RHOC RHOXF2B RIC8A RIMS1 RIPK2 RIPK3 RIT1 RLIM RLN3 RNASE2 RNASEH2A RND3 RNF138 RNF166 RNF185 RNF2 RNF24 RNF4 RNF7 RNH1 RNPEP RPAIN RPAP2 RPF2 RPH3AL RPIA RPL8 RPLP0 RPS15A RPS2 RPS20 RRAGB RRAGD RRAS2 RREB1 RRN3 RRP15 RRP36 RTCA RTEL1 RTL1 RTL8C RTN4 RTRAF RUNX1T1 RUNX2 RUVBL2 RWDD4 RYK S100A16 SACK1A SAG SAR1A SARDH SAT1 SATB2 SAV1 SAXO4 SCAMP3 SCGB1A1 SCN11A SCN4B SCN5A SCNN1B SCRT2 SDC2 SDCBP2 SDHAF3 SDR39U1 SEC31A SEC31B SEMA3D SEMA3F SEMA3G SERBP1 SERP2 SERPINA10 SERPINA3 SERPINE1 SERPINE2 SETD2 SF1 SF3B6 SFPQ SFRP4 SFTPC SGIP1 SGPL1 SGSH SH2B1 SH2B3 SH2D2A SH2D4B SH3BP1 SH3PXD2A SHD SHF SHISA6 SIGLEC10 SIGLEC14 SIGLEC7 SIGLEC9 SIPA1L1 SIRPG SIX5 SKAP2 SLBP SLC12A3 SLC12A4 SLC12A8 SLC15A2 SLC1A5 SLC1A6 SLC22A13 SLC24A5 SLC25A17 SLC25A39 SLC25A52 SLC2A5 SLC30A8 SLC35A3 SLC35A4 SLC35F2 SLC38A11 SLC39A12 SLC39A14 SLC39A6 SLC44A4 SLC46A3 SLC4A3 SLC6A13 SLC6A20 SLC7A4 SLC8A2 SLC9A5 SLCO2B1 SLF1 SLX4IP SMAD6 SMARCA4 SMARCC2 SMCO2 SMCR8 SMIM20 SMO SMPD1 SMPD4 SMPDL3B SMR3B SNAI1 SNAP25 SNAPIN SNRPC SNRPD1 SNTB1 SNUPN SNX13 SNX16 SNX17 SNX21 SNX24 SNX30 SNX4 SNX7 SOST SOX14 SOX30 SOX4 SOX9 SP7 SPA17 SPAM1 SPATA31A1 SPATA31A5 SPCS3 SPECC1 SPMIP5 SPMIP9 SPRED3 SPSB1 SPSB4 SPTB SPTBN4 SRGAP1 SRP68 SRPRB SRPX SRSF1 SRSF10 SRSF11 SRSF3 SRSF9 SS18 SS18L2 SSBP1 SSBP4 SSH3 SSR1 SSUH2 SSX1 SSX2B SSX3 ST3GAL5 ST6GAL1 STAM2 STEAP2 STH STK38L STMP1 STOML2 STPG3 STRA6 STXBP1 SULF2 SULT1C3 SUMF1 SUN2 SURF6 SUSD1 SYAP1 SYN2 SYNGR1 SYNPO SYTL3 TAB1 TACC2 TACR2 TAF12 TAGLN2 TANC2 TAP1 TAPBP TAS1R1 TAS2R40 TAS2R46 TBC1D14 TBC1D20 TBC1D23 TBC1D7 TBCC TBX10 TCAIM TCEAL9 TCHP TCP11 TEDC2 TERT TEX28 TFAP4 TFCP2L1 TFF1 TFF2 TGDS TGFB2 TGIF1 THAP1 THAP2 THAP6 THAP9 THOC1 THOC6 TIA1 TICAM1 TIE1 TIGD5 TIPE3 TJP2 TKTL1 TLCD3A TLE2 TLE3 TM9SF1 TMBIM1 TMCO2 TMCO5A TMED4 TMED5 TMED7-TICAM2 TMEM106B TMEM106C TMEM114 TMEM121B TMEM125 TMEM130 TMEM14B TMEM184C TMEM202 TMEM205 TMEM248 TMEM25 TMEM33 TMEM35B TMEM38B TMEM39A TMEM41A TMEM60 TMEM63A TMEM9 TMEM91 TMPO TMX1 TNFSF4 TNNT1 TNXB TOP3A TOP3B TP53AIP1 TP53I3 TP53RK TP63 TPD52L1 TPD52L2 TPM3 TPSAB1 TPST1 TRABD2A TRAK1 TRAPPC11 TRAPPC3 TRAT1 TREML4 TREX1 TRIM22 TRIM34 TRIM55 TRIM69 TRMT13 TRMT9B TRPC5 TSC2 TSC22D4 TSGA10IP TSHZ3 TSLIG3B TSPAN6 TSR1 TTC39A TTC39B TTC7A TTLL10 TTLL6 TUB TUBA1B TUBB6 TUBB8 TXNDC5 TXNDC9 TXNL4B TYW3 UBALD1 UBASH3A UBASH3B UBE2A UBE2C UBE2D1 UBE2D3 UBE2G2 UBE2J1 UBE2K UBE2N UBE2V1 UBL4B UBOX5 UBR4 UBTD2 UEVLD UGCG UMPS UNC45A UNC79 UNG UNK UPP1 UPRT UQCC4 UQCC5 UROS USF1 USP22 USP33 USP8 UTP6 UTS2R VAMP1 VAMP3 VAMP4 VEGFB VEPH1 VGLL4 VIM VKORC1 VKORC1L1 VPS25 VPS26B VPS28 VPS37B VSIG4 VSTM2L VWA5A VWA7 WASHC2C WDCP WDR12 WDR38 WDR5 WDR53 WDR70 WDR82 WDR83OS WDR91 WEE1 WFDC10A WIF1 WIPF2 WLS WNK2 WNT2 WNT4 WNT5A WTAP WWC1 WWTR1 XCL1 XIRP1 XPNPEP2 XRCC5 YAF2 YBX3 YPEL3 ZAP70 ZBTB40 ZBTB8B ZCCHC13 ZDHHC13 ZDHHC18 ZFAND3 ZFAND4 ZFAND5 ZFHX4 ZFP36L2 ZFPM1 ZFR2 ZFTA ZG16B ZMIZ2 ZMYND19 ZNF100 ZNF121 ZNF138 ZNF165 ZNF205 ZNF287 ZNF324B ZNF367 ZNF396 ZNF398 ZNF474 ZNF501 ZNF524 ZNF526 ZNF550 ZNF552 ZNF558 ZNF561 ZNF567 ZNF586 ZNF610 ZNF619 ZNF626 ZNF658 ZNF687 ZNF692 ZNF732 ZNF750 ZNF776 ZNF79 ZNF92 ZSCAN21 ZSCAN9 ZWINT

Column: oncotarget-09-29548-s011.xlsx-Sheet1-Unnamed_5
Caption: (see for details methods). This analysis revealed that there are 409 lncRNA-miRNA-mRNA sponge modules (**Supplementary Table 11**)
Genes (140): ABHD15 ACOT9 ACP6 ADAMTS12 ADAP2 AFP AKR1B10 AKR7A2 ALDH9A1 ARHGAP18 ARMC12 ARSJ ARSK ATF1 ATP6V0E1 BACC1 BACH1 BCL10 BNC2 BTN3A3 C14orf119 CASP7 CASZ1 CCDC125 CCL26 CCL5 CD28 CD2AP CD36 CDC25A CDC25C CDC6 CDKN1A CEP152 CEP55 CMKLR2 COL8A1 COMMD6 CTSS CXCL13 CYB5A CYP19A1 DNMT3B E2F1 E2F2 EIF2B2 FANCI FAS FBXO22 FCGR2B FHL3 FOXD2 FRRS1 FXYD5 GALNT3 GBP3 GINS2 GPR156 GPR157 GPR82 H2AC13 H2AC20 H2BC12 H3C12 HAS2 HBP1 HHEX HMGA2 HOXA10 HOXA13 HOXA7 HOXA9 IFNLR1 IL10 IL1R2 INTS7 IRAK4 IRF2 ISCA2 KCNJ8 KCNMB1 KIF20A KNL1 LEPROT LILRA2 LLPH MALT1 MATN3 MED18 MICB MMP8 MPIG6B MREG MRPL13 MYB MYO1F NAT1 NCAPG ORAI3 PHEX PM20D2 PPP1R3B PROM1 PRRG4 RAB42 RAD51 RAG1 RAP2C RBM43 RHOC RPL17 SDC1 SERF2 SIRPB2 SLC25A43 SLC30A7 SLC35F5 SOCS1 STK17B STOML3 TARBP2 TASL TAX1BP3 TCF19 TES TFAP2A TKTL1 TLR7 TMEM101 TMEM138 TMEM267 TMEM67 TMOD3 TPRKB TRIP10 TSPAN6 WT1 ZNF217 ZNF367 ZNF678

Column: oncotarget-09-29548-s004.xlsx-Sheet1-Unnamed_1
Caption: to modulate mRNAs in glioma, the list of mRNAs (regulated by lncRNA as per **Supplementary Tables 4**)
Genes (1233): ABHD14A ABHD5 ABI1 ABLIM2 ABR ABTB1 ACAN ACOT9 ACOX2 ACOXL ACP1 ACSL5 ACTA2 ACTC1 ACTG1 ACTN1 ADAM11 ADAM29 ADAMTS14 ADGRD1 ADGRE2 ADGRL3 ADIRF ADK AFF3 AGPAT2 AIF1 AK1 AKAP13 AKIRIN1 AKR1A1 AKT3 ALDH3A2 ALKAL2 ALOX5AP ALOXE3 AMBRA1 AMDHD1 AMDHD2 AMIGO3 ANAPC11 ANK1 ANKHD1 ANKRD18B ANKRD22 ANKRD46 ANXA11 ANXA13 ANXA2 ANXA2R ANXA3 AOAH AP1M1 AP4M1 APCDD1 APH1B APRT AQP7 ARF3 ARG2 ARHGAP11A ARHGAP24 ARLN ARMC12 ARPC3 ARPC4 ART1 ASAP2 ASB10 ASB13 ASB2 ASIC3 ASPHD1 ASPN ATF3 ATF7 ATG13 ATP1B2 ATP5MC2 ATP6V0E1 ATP6V1G1 ATP6V1G2 ATRAID AUP1 AURKB B4GALT5 BAALC BACE2 BAG6 BANP BAX BCAP29 BCAR1 BCL2A1 BCL2L11 BCL7C BCLAF1 BET1 BGN BIRC2 BIRC5 BLVRA BMP2K BOLA2 BPNT2 BPY2B BRIX1 BTBD1 BTN3A1 BTN3A2 BTN3A3 BUB1 BZW1 C11orf96 C17orf58 C4BPB C5orf63 C9orf78 CA11 CACNA1A CACNB1 CACNB4 CACNG3 CALR CAMK2B CAMK2D CAMK2G CAP2 CAPN13 CAPZB CARD16 CARD8 CARHSP1 CARTPT CASP1 CASP12 CASP4 CASP5 CAST CAV2 CBFA2T3 CBX2 CCDC125 CCDC138 CCDC93 CCER1 CCK CCL1 CCL14 CCL26 CCL3 CCL3L1 CCL3L3 CCL4 CCL4L1 CCL7 CCNB3 CCNJ CCT6A CD14 CD163 CD1B CD1E CD33 CD47 CD5 CD58 CD63 CD72 CD93 CD99 CDC25C CDC45 CDC50B CDCA3 CDCA7L CDH15 CDH23 CDH6 CDHR5 CDIN1 CDK12 CDK4 CDK5R2 CDK6 CDKN2A CDKN2C CDKN3 CDRT15L2 CELF4 CENPF CENPI CENPL CENPU CEP126 CEP170 CERS5 CERS6 CFAP97 CFC1 CHCHD10 CHCHD7 CHEK2 CHI3L1 CHIC2 CHRM1 CHRM3 CHRNA7 CHST2 CHTOP CIAO1 CIMAP1B CLASP1 CLASP2 CLDN3 CLDN6 CLDN9 CLEC4E CLIC1 CLIC4 CLK3 CLP1 CMKLR1 CNN3 CNOT12 CNOT4 CNR2 COG6 COL11A2 COL1A1 COL6A2 COLQ COQ4 COQ7 COX19 COXFA4L3 CP CPEB1 CPN1 CPNE3 CREB1 CRIP3 CRLF3 CRYZL1 CSMD1 CSNK1D CSPG4 CSRP2 CTF1 CTH CTHRC1 CTSC CTU2 CUL4B CUX1 CXCL16 CXorf49 CYCS CYP11A1 CYP19A1 CYP1B1 CYSRT1 DACH1 DARS2 DAXX DAZL DBNDD2 DCAF10 DCK DCLK1 DCN DDX19B DDX39A DDX39B DDX5 DENR DGCR8 DGKQ DIP2A DLGAP5 DMBT1 DMD DNA2 DNAAF19 DNAJB11 DOC2A DOC2B DOT1L DPEP1 DPP10 DRC12 DRC8 DRP2 DTYMK DUS4L DUSP14 DUSP18 DUT DYNLL2 DYNLT1 EBF3 EDA EDNRA EDNRB EEF1A1 EEF1G EFCAB12 EFEMP2 EFHC1 EFNB3 EGFL6 EIF2B3 EIF4A3 EIF4EBP1 EIF4G1 ELAC1 EMC8 ENAH ENTREP2 EP400 EPCIP EPOP EPS8L3 EPSTI1 ERBB3 ERLIN2 EXOC1 EXOSC3 F2 FAAP20 FAIM2 FAM110B FAM149A FAM162A FAM167B FAM168A FAM174C FAM186A FAM193B FAM221A FAM32A FAM53C FANCD2 FANCI FAS FBL FBLIM1 FBXL13 FBXL16 FBXL18 FBXO10 FBXO4 FBXW5 FCER1G FCGR2A FCGR2B FCGR2C FCGR3A FERMT2 FFAR2 FGFR2 FIP1L1 FKBP11 FKBP7 FKTN FN1 FNBP1 FOLR1 FOXD1 FOXD3 FOXL1 FREM3 FRRS1L FSCN2 FURIN FZD9 GABBR1 GABPB1 GABRA5 GADD45A GALK2 GAPDH GATD1 GBP3 GDF11 GDF5 GEMIN2 GEMIN6 GFAP GFPT2 GGA1 GGCX GH1 GIMAP4 GINM1 GIT2 GLE1 GLI2 GMFB GMNN GNB1 GNG12 GNG2 GNG5 GOLGA6B GOLGA6L9 GOLPH3 GOLT1A GON4L GPIHBP1 GPM6B GPN1 GPR132 GPR65 GPR88 GPT2 GRAMD1A GSC GSTA1 GSTK1 GSTO2 GSTT2B GTF2I GTF2IRD2 GTF3A H1-2 H1-3 H1-4 H2AC12 H2AC16 H2AC21 H2AC4 H2AZ2 H2BC13 H2BC17 H2BC9 H3C2 H3C3 H3C4 H3C7 H3C8 HCFC1 HCK HDAC11 HELT HERPUD1 HES4 HFM1 HHLA2 HLA-A HLA-B HLA-C HLA-DMA HLA-DMB HLA-DOB HLA-DPB1 HLA-DQB1 HLA-E HLA-G HMG20A HMGB2 HNF1B HNF4A HNRNPAB HNRNPF HNRNPH3 HNRNPU HOXA10 HOXA11 HOXB1 HOXB9 HOXC6 HPDL HRH2 HS3ST3B1 HSBP1 HSF2BP HSFY2 HSPA6 HTR4 HTR7 IBSP ID4 IDH3G IFIT5 IFNA5 IFNAR2 IFT22 IFT43 IGFBP2 IGFBP7 IGFL4 IGIP IGSF6 IGSF8 IL10RB IL12B IL15 IL17C IL18BP IL2RB IL32 INCENP ING1 INSM2 INSRR INTS7 IRF2 IRF7 IRF9 ISL1 ITGA7 ITGB3BP IYD JAKMIP1 JCAD JMJD6 KAZN KCNA1 KCNA4 KCNA5 KCNAB1 KCNE3 KCNG4 KCNH2 KCNJ11 KCNJ15 KCNQ2 KCTD5 KDELR1 KDM2B KHDC4 KHDRBS1 KIAA0513 KIAA1586 KIF20A KIF21A KIF23 KIF25 KLF3 KLF4 KLHL7 KLK11 KLK12 KNCN KNDC1 KNG1 KRT2 KRT5 KRT73 KRTAP2-3 KRTAP5-11 KRTAP5-4 KRTAP5-8 LAIR1 LAMB4 LAMC2 LARP4 LCP2 LDHA LENG8 LETM1 LHB LHPP LILRB3 LIME1 LIN52 LMNTD2 LOC391322 LOXL2 LPAR5 LPAR6 LRGUK LRRC10B LRRC17 LRRC3B LSM5 LSM7 LSP1 LY6H LY96 LYRM1 M6PR MAGEL2 MAGOH MALSU1 MAML1 MAP3K9 MAPK13 MAPK14 MAPK15 MAPKAPK2 MATCAP2 MCRS1 MDFIC MDM2 MED11 MED15 MED8 MEI1 MEIOB MESD METTL13 METTL15 METTL25 METTL3 MGAT4B MICAL2 MKRN3 MKS1 MLEC MMP13 MMP16 MOBP MOG MOGAT3 MOV10 MPIG6B MPLKIP MPP4 MRE11 MREG MRGBP MROH1 MRPL13 MRPL17 MRPL36 MRPL39 MRPL42 MRPL43 MRPL49 MRPL53 MRPS16 MRPS17 MRRF MRS2 MS4A5 MS4A7 MSANTD3 MSRB1 MSRB3 MT1X MT2A MTHFS MTNAP1 MTPAP MTRF1 MUC1 MUC20 MYADM MYEF2 MYH10 MYL6 MYO1B MYO3A MYOT NAA15 NAA16 NAA38 NANOGNB NAP1L5 NASP NAV2 NBEAL2 NCBP2 NCBP3 NCF4 NDUFAF8 NDUFS6 NECAP2 NEU1 NF2 NFASC NFIX NFX1 NICOL1 NIPA2 NKAIN1 NKX6-2 NLRC3 NMT1 NOL7 NOL9 NONO NOP10 NOP16 NOP58 NOVA1 NOXO1 NPAP1 NPHP1 NPIPB3 NPRL3 NR4A3 NRARP NRAS NRCAM NRG4 NSD2 NSD3 NT5C3A NT5DC1 NT5E NTMT1 NUFIP1 NUP210L NUSAP1 NXT1 OLFM1 OPALIN OPN1MW2 OR10K1 OR2B6 OR2T33 OR4K17 OR4N2 OR51E1 OR51T1 OR6A2 OR7C2 ORC1 ORM1 ORMDL2 OSCAR OSGIN1 OSGIN2 OTULIN OTX2 OVCA2 P4HA1 PABIR2 PABIR3 PABPC1L2A PABPC1L2B PACS1 PACS2 PAG1 PAGR1 PAIP2 PALLD PANX1 PAOX PAQR4 PARD3 PARP9 PARVA PAX2 PAX8 PAXBP1 PCBP2 PCOLCE2 PCYT1A PCYT1B PDE1B PDHB PDLIM1 PDPN PECAM1 PEDS1-UBE2V1 PELI2 PFN1 PGBD1 PGRMC1 PHETA2 PHOSPHO1 PHTF2 PIEZO1 PIGX PILRA PIP4P1 PIPOX PITPNM2 PITRM1 PKMYT1 PLA2G10 PLA2G4C PLAAT5 PLAG1 PLAUR PLCD1 PLCD3 PLCG1 PLCH1 PLEC PLEKHB2 PLOD3 PLPP5 PLSCR2 PLSCR3 PLXNA1 PML PMP2 PNMA8A PNN PNP PODXL POLD2 POLD4 POLDIP3 POLM POLR2H POLR2J2 POMGNT1 POP5 POPDC3 PPIL3 PPM1G PPP1CB PPP1R1C PPP4C PRC1 PRG2 PRIMPOL PRKAR1B PRKCB PRKCG PRKN PRKRA PRLHR PROB1 PROP1 PRR14L PRRC1 PRRT1 PRSS21 PRUNE2 PSG9 PSMA4 PSMB2 PSMB3 PSMC5 PSTPIP1 PTCD3 PTCH1 PTK7 PTMS PTP4A3 PTPN12 PTPRS PTTG1IP PXMP4 PYCARD PYDC1 QDPR RAB21 RAB33B RAB37 RAB38 RAB42 RAB8A RAB8B RABGAP1 RAD1 RAD17 RAD18 RAD23A RAD23B RAI14 RALBP1 RAMAC RAP2A RAPH1 RASGRF1 RASSF1 RB1 RBBP6 RBBP8 RBM12 RBM15 RBMX RCOR3 RDM1 REC8 RECK REEP3 RER1 RFC4 RFLNA RFX3 RGS11 RHBDL1 RHOC RIC8A RIMS1 RIPK2 RIT1 RLN3 RNASE2 RNASE3 RNF114 RNF166 RNFT2 RNH1 RP9 RPA3 RPH3AL RPIA RPL13 RPL39 RPL8 RPLP0 RPP40 RPS15A RPS7 RRAGD RRN3 RRP36 RTEL1 RTL1 RTL8C RUBCNL RUNX1 RUVBL2 S100A12 S100A8 S100A9 SAA1 SAA2 SACK1D SAP30 SAPCD2 SAT1 SATB2 SBF1 SCAMP3 SCFD1 SCGB1A1 SCN11A SCN1A SCN5A SCRT2 SCYL1 SDR16C5 SEC11A SEC22B SEC22C SEC31B SEC61G SEH1L SELENOS SEMA3F SEMA3G SENP6 SERBP1 SERPINC1 SERPINE1 SETD2 SETD3 SETD4 SF3B6 SGK1 SGO2 SGPL1 SGSH SH2D4B SHISA6 SIAH2 SIGLEC10 SIGLEC14 SIGLEC7 SIRPG SIX5 SKA2 SKAP2 SLAMF6 SLAMF9 SLBP SLC12A3 SLC1A4 SLC1A6 SLC22A1 SLC22A13 SLC24A5 SLC25A37 SLC25A41 SLC2A3 SLC2A5 SLC33A1 SLC35A4 SLC35F2 SLC39A11 SLC39A6 SLC43A3 SLC44A4 SLC6A13 SLC6A20 SLC7A4 SLC8A2 SLCO2B1 SLPI SLX4IP SLX9 SMAD6 SMARCC2 SMC3 SMCR8 SMN2 SMPD4 SMPDL3B SMTN SNAI1 SNAI2 SNAP25 SNAPC1 SNAPIN SNF8 SNRNP40 SNRPD1 SNUPN SNX17 SNX24 SNX30 SOCS2 SORD SOX14 SOX30 SOX9 SP1 SP7 SPAG8 SPAM1 SPARC SPECC1 SPSB1 SPTB SQOR SRGAP1 SRPX2 SRRM4 SRSF1 SRSF10 SRSF11 SRSF3 SRSF7 SRSF9 SSBP1 SSBP4 SSH3 SSTR2 SSUH2 ST3GAL5 ST6GAL1 ST7L STH STK33 STMP1 STPG3 STRA6 STX5 SULF2 SUMO3 SUN1 SURF6 SUSD1 SUSD3 SYN2 SYNCRIP SYNGAP1 SYT16 SYTL3 TAF12 TAGLN2 TAP1 TAPBP TARS3 TAS2R40 TATDN3 TBC1D7 TBC1D9B TBCC TBX10 TCAF2 TCHP TEAD4 TEDC2 TEP1 TERT TET2 TEX26 TGDS THOC6 TICAM1 TIGD5 TIGD7 TIMD4 TIPE3 TKTL1 TLCD3A TLE3 TM4SF19 TM9SF1 TMC8 TMED4 TMEM114 TMEM121B TMEM125 TMEM14B TMEM200C TMEM217 TMEM229A TMEM248 TMEM25 TMEM38B TMEM51 TMEM60 TMEM9 TMF1 TMLHE TMT1B TMX1 TNFRSF10B TNFRSF11B TNFRSF14 TNXB TOMM5 TOP2A TOP3A TP53RK TP73 TPD52L1 TPD52L2 TPRG1L TPSAB1 TPST1 TRAPPC2 TRAPPC3 TRIB2 TRIM31 TRIM69 TRPM3 TRPT1 TSC22D2 TSGA10IP TSLIG2 TSPAN4 TSR1 TTC7A TTLL10 TTLL6 TUB TUBA1B TUBA8 TXNDC2 TYW1B UBA3 UBAP2 UBD UBE2A UBE2G2 UBE2J1 UBE2K UBE2N UBE2V1 UBL4B UEVLD UFD1 UGCG UNC45A UNG UQCC4 UQCR10 URI1 USP18 USP22 USP8 UTP23 UTP6 UTS2R VAMP4 VEGFB VIPR2 VKORC1 VMA12 VPS28 VSTM2L VWA7 WDR5 WDR53 WDR82 WDR83OS WNK2 WNT4 WNT5A WTAP WWTR1 XPO4 XRCC5 YPEL3 ZBTB12 ZDHHC18 ZFAND1 ZFPM1 ZG16B ZIC1 ZNF107 ZNF121 ZNF138 ZNF195 ZNF20 ZNF205 ZNF256 ZNF287 ZNF3 ZNF324B ZNF345 ZNF350 ZNF367 ZNF433 ZNF439 ZNF44 ZNF470 ZNF474 ZNF561 ZNF568 ZNF582 ZNF583 ZNF608 ZNF675 ZNF682 ZNF689 ZNF69 ZNF700 ZNF726 ZNF732 ZNF750 ZNF774 ZNF775 ZNF814 ZNF841 ZNF92 ZNRF4 ZSCAN21 ZYX
